Paper: PMC11817403
Source: Rummagene, which extracts columns of genes from supplementary tables. Genes are given as human symbols even where the study used another organism, and not in the table's order.

Column: diagnostics-15-00383.nxml-Table_4-Unnamed_1
Genes (9): ASXL1, FLT3, IDH1, SRSF2, PTPN11, RUNX1, WT1, DNMT3A, NPM1

Column: diagnostics-15-00383.nxml-Table_5-Unnamed_1
Genes (7): TET2, DNMT3A, NRAS, NPM1, TP53, FLT3, KRAS
